Gene lists read by software from the paper's tables and supplementary files (Rummagene). Names were converted to human gene symbols, whatever the organism studied; row order is not kept.

Genes (38): ALK, APC, AR, ASXL1, ATM, BLM, BRCA2, CCNE1, CDKN1B, CDKN2A, CDKN2B, CTNNB1, DDR2, DNMT3A, ERCC4, FANCA, FANCM, FAT1, FLT3, JAK1, KIT, LRP1B, MED12, MET, MSH6, NOTCH2, NOTCH3, PIK3CA, POLD1, POLH, PTEN, ROS1, RUNX1, SMO, TP53, TSC1, TSC2, XPA
Column: oncotarget-09-28561-s002.docx-0-Unnamed_2
Caption: potentially deleterious somatic and/or germline mutations in a least one DNA-repair gene (Table 2, **Supplementary Table 7C**)

Paper: PMC6033362
